Paper: PMC2666793
Gene lists read by software from the paper's tables and supplementary files (Rummagene). Names were converted to human gene symbols, whatever the organism studied; row order is not kept.

Column: main.nxml--Gene
Caption: microarray. The 20 most up- or downregulated genes from one experiment are shown in **Table 1**  The list shows the 20 genes which were most differentially expressed in one of the two microarraysGAPDLDHACD44CCL5TNF-aHLA-DPB1L-selectinCh6CREMPLP2ANXA1NR3C2PRG1FYNVIMCXCR6HLA-DRA
Genes (15): ANXA1, CCL5, CD44, CREM, CXCR6, FYN, GAPDH, HLA-DPB1, HLA-DRA, LDHA, NR3C2, PLP2, SELL, TNF, VIM
